Paper: PMC12860944
Source: Rummagene, which extracts columns of genes from supplementary tables. Genes are given as human symbols even where the study used another organism, and not in the table's order.

Column: main.nxml-Table_1-Protein
Genes (15): ALCAM, DNMT1, DTX3L, EIF2AK2, HELZ2, HLA-C, IFIH1, IRF9, NUDT15, PRRC2B, SAR1B, SCAMP1, TOB1, YWHAH, ZDHHC20

Column: main.nxml-Table_2-Protein
Genes (15): CDK18, CPEB3, CREB3L4, DSP, GOLGA4, HELZ2, IFI6, IQSEC1, PJA2, PRRC2B, RBM10, TMEM184B, TNRC6A, TNRC6C, ZNF217

Column: main.nxml-Table_3-Protein
Genes (18): ANKHD1, BUB1, CDC20, CDCA7L, CDK1, FXR1, H2AX, LARP4, PALM3, PCM1, POC5, PRRC2A, PSMG1, RNF20, SKA3, TOP2A, WEE1, ZNF608

Column: mmc2.xlsx-Sheet1-Table_S-1
Genes (156): ABCD1, ADAR, ALCAM, APOL2, ARHGAP29, ARNT, ATP6AP2, AURKA, B2M, B4GALT5, BCHE, BIRC5, BLZF1, BST2, BTD, CCDC86, CCNB1, CDC20, CDK5RAP2, CEBPB, CENPF, CEP55, CHD7, CHEK1, CKAP2, CKS2, COG6, CT45A3, DDX60, DDX60L, DENND2B, DHX58, DLGAP5, DNALI1, DNMT1, DTX3L, EAPP, ECE1, EEIG1, EFCAB14, EIF2AK2, ETNK2, FBXO6, FOXO3, GIGYF1, GPC6, GPR180, HELZ2, HIRIP3, HLA-A, HLA-B, HLA-C, HLA-E, HLA-F, HLA-G, HMMR, IFI27, IFI35, IFIH1, IFIT1, IFIT2, IFIT3, IFIT5, IFRD1, INCENP, IRF7, IRF9, ISG15, KAT6A, KIF2C, LAP3, LGALS3BP, LYPD3, MAFK, MAGED1, MASTL, MRFAP1, MSMO1, MX1, MYD88, NACC1, NEK7, NFATC2IP, NRBF2, NT5C3A, NUDT15, NUSAP1, OAS1, OAS2, OAS3, OASL, OGFR, PARP10, PARP12, PARP14, PARP9, PCDHB13, PCDHB7, PDCD4, PIEZO1, PLSCR1, PML, PNPT1, POMP, PRKD2, PRR11, PRRC2B, PSMB8, PSMB9, PTTG2, RBM24, RBM3, RIGI, RNF213, SAMD9, SAMHD1, SAR1B, SCAMP1, SDC4, SETD5, SHCBP1, SLFN5, SP100, SP110, SPDL1, STARD4, STAT1, STAT2, TACC3, TAP1, TAP2, TAPBP, TDRD7, TGFB3, TMEM184B, TMEM87B, TMEM9, TNFAIP2, TNIK, TOB1, TOP2A, TPX2, TRIM21, TRIM25, UBE2C, UBE2L6, UNC93B1, USP31, YWHAH, ZC3HAV1, ZDHHC20, ZFAND6, ZNF117, ZNF787, ZNFX1, ZSWIM8

Column: mmc3.xlsx-Sheet1-Unnamed_1
Genes (60): ALCAM, ARL6IP1, ARNT, ARPP19, BACH1, CCNA2, CDKN3, CNBP, CTU1, DDX60, DDX60L, DENND2B, DNMT1, DNTT, DSP, DTX3L, ECT2, EFEMP1, EIF2AK2, GOLGA4, HELZ2, HLA-C, HMMR, IFIH1, IFIT1, IFIT2, IFIT3, IFRD1, IRF7, IRF9, ISG15, LARP4, LUZP1, LZTS3, MX1, NFIB, NUDT15, OAS1, OAS2, OAS3, OASL, PLSCR1, POLD3, POMP, PRC1, PRR11, PRRC2B, RHOC, RIGI, SAMD9, SAR1B, SCAMP1, SETD5, SKP2, STX10, TLN1, TOB1, USP31, YWHAH, ZDHHC20

Column: mmc4.xlsx-Sheet1-Unnamed_2
Genes (182): ABCA2, ADAR, AGTRAP, AHCTF1, AHNAK, AKAP8, ANKFY1, ARHGEF17, ATP11C, BAD, BCAM, BCAR1, BCAR3, BIRC6, BLTP1, BLZF1, CAMKK2, CAMSAP3, CARD14, CCDC7, CDK16, CDK17, CDK18, CGN, CLEC16A, CLU, COG5, CPEB3, CREB3L4, CRKL, CUL4A, DAB2IP, DCAF11, DDX10, DDX20, DENND4C, DHX29, DMAP1, DOCK5, DOP1B, DSP, DTX3L, EEF1D, EML3, FASN, FBXO6, FLNA, FLNB, FNDC3B, FUBP1, GAB2, GAPVD1, GAS2L1, GATA3, GLCCI1, GOLGA4, GOLM1, GSE1, HELZ2, HIVEP1, HNRNPK, HNRNPUL1, IFI6, IFIH1, IFIT2, IFIT3, IQSEC1, IRF2BP2, IWS1, JUNB, KAT6A, KATNIP, KCTD3, KIDINS220, KIF16B, KIF4A, KLF3, LATS1, LSM14A, MAP2K4, MAP3K1, MAP3K7, MAST2, MBTPS1, MCMBP, MED26, METTL1, MX1, MYCBP2, MYO9B, NHSL1, NRBP2, NSD3, NUMB, OGFR, PARG, PARP10, PDXDC1, PDZD2, PFKFB2, PHACTR4, PHF11, PHKA2, PI4K2B, PIK3C3, PITX1, PJA2, PLEC, PLEKHA5, PLEKHA6, PLEKHG3, PLEKHG5, PLPP6, PML, POLR3G, PPFIBP1, PPP1R10, PPP1R3D, PRRC2B, PSMA5, PTK6, PTPDC1, PWP1, RAB11FIP1, RAD54L2, RANGAP1, RAPGEF1, RBM10, RBM15B, RBM17, RBM26, RBM34, RHBDF1, RIGI, RIN1, RNF169, RNF25, RPL24, S100A13, SAMHD1, SAPCD2, SCYL2, SET, SGTA, SHANK2, SIK2, SIPA1, SIPA1L3, SLAIN2, SLC26A6, SLC43A2, SMG1, SP100, SP110, SRCIN1, SRP72, SRPK2, STAT1, TFAP2C, TJP3, TLE1, TLE3, TMEM184B, TMEM45B, TNRC6A, TNRC6C, TRAPPC11, TRIM21, TRIM56, TRIO, TSC1, UBE2O, USP13, WDR74, WWC3, ZC3HAV1, ZCCHC17, ZFP36L2, ZFPM2, ZNF217, ZNRF2, ZSWIM8

Column: mmc4.xlsx-Sheet1-Unnamed_13
Genes (170): AAGAB, ABL2, AFF3, AHCTF1, AHNAK, AKAP1, AKAP12, ANKHD1, ANKRD11, ANLN, ARFGEF1, ARHGAP19, ARHGAP32, ARHGEF5, ARID4A, ASPM, BCL9, BLTP3A, BRCA1, BUB1, BUB1B, C9orf78, CBX5, CCDC86, CDAN1, CDC20, CDC23, CDC42EP4, CDC6, CDCA2, CDCA7L, CDK1, CDK13, CELSR1, CENPF, CEP128, CEP57, CEP76, CHD4, CHD7, CHM, CKAP2, CNOT12, COIL, CTNND1, CUEDC2, CXXC1, DDX41, DDX46, DLGAP5, DNALI1, DTNA, EHMT2, EIF2S2, ENAH, EPB41L1, EPB41L4A, ERCC6L, EXO1, EXPH5, FAM199X, FANCM, FXR1, GATAD2A, GIGYF1, H2AX, HIRIP3, HMMR, HSPB1, HTATSF1, INCENP, ITPR2, KIAA0586, KIF18A, KIF20B, KMT2B, KPNA6, LARP4, LEMD3, LIN28A, MAML1, MAP1A, MAP2, MAPK14, MARCKSL1, MCM10, MDN1, MFAP1, MIS18BP1, MKI67, MOCS2, MTBP, MTDH, NFATC2IP, NHERF1, NIPBL, NOTCH2, OIP5, PAK2, PALLD, PALM3, PCF11, PCM1, PCNT, PDCD4, PEAK1, PEX19, PGR, PHLDB1, PIF1, PKMYT1, POC5, POLA2, POMP, PPP1R15B, PRRC2A, PSMG1, PTMA, PTPN2, RABGAP1, RB1, RBL2, RNF14, RNF20, SACK1D, SALL2, SAP30BP, SART1, SCAF11, SGO1, SKA3, SKP2, STAU2, SUV39H1, SYNRG, TACC3, TAF15, TAF7, TBC1D2B, TBC1D9B, TFAP4, TICRR, TJAP1, TNIK, TOP2A, TOP2B, TP53BP1, TPX2, TRIM44, TROAP, TRPS1, TTC33, TXLNA, VAPB, VAT1, WEE1, YAP1, YTHDF2, ZBTB41, ZC3H13, ZC3H18, ZKSCAN1, ZMYM2, ZNF592, ZNF608, ZNF622, ZNF652, ZNF84, ZNHIT3, ZSCAN29

Column: mmc4.xlsx-Sheet1-Unnamed_16
Genes (177): AAGAB, ABL2, AFF3, AHCTF1, AHNAK, AKAP1, AKAP12, ANKHD1, ANKRD11, ANLN, ARFGEF1, ARHGAP19, ARHGAP32, ARHGEF5, ARID4A, ASPM, BCL9, BLTP3A, BRCA1, BUB1, BUB1B, C9orf78, CBX5, CCDC86, CDAN1, CDC20, CDC23, CDC42EP4, CDC6, CDCA2, CDCA7L, CDK1, CDK13, CELSR1, CENPF, CEP128, CEP57, CEP76, CHD4, CHD7, CHM, CKAP2, CNOT12, COIL, CT45A3, CTNND1, CUEDC2, CXXC1, DDX41, DDX46, DLGAP5, DNALI1, DTNA, EHMT2, EIF2S2, EIF3C, ENAH, EPB41L1, EPB41L4A, ERCC6L, EXO1, EXPH5, FAM199X, FANCM, FXR1, GATAD2A, GIGYF1, GON4L, H2AX, HIRIP3, HMMR, HSPB1, HTATSF1, INCENP, ITPR2, KIAA0586, KIF18A, KIF20B, KMT2B, KPNA6, LARP4, LEMD3, LIN28A, MAML1, MAP1A, MAP2, MAPK14, MARCKSL1, MCM10, MDN1, MFAP1, MIS18BP1, MKI67, MOCS2, MRFAP1L2, MTBP, MTDH, NFATC2IP, NHERF1, NIPBL, NOTCH2, OIP5, PAK2, PALLD, PALM3, PCF11, PCM1, PCNT, PDCD4, PEAK1, PEX19, PGR, PHLDB1, PIF1, PKMYT1, POC5, POLA2, POMP, PPP1R15B, PRRC2A, PSMG1, PTMA, PTPN2, PTTG2, RABGAP1, RB1, RBL2, RBMS1, RGPD3, RNF14, RNF20, SACK1D, SALL2, SAP30BP, SART1, SCAF11, SGO1, SKA3, SKP2, STAU2, SUV39H1, SYNRG, TACC3, TAF15, TAF7, TBC1D2B, TBC1D9B, TFAP4, TICRR, TJAP1, TNIK, TOP2A, TOP2B, TP53BP1, TPX2, TRIM44, TROAP, TRPS1, TTC33, TXLNA, VAPB, VAT1, WEE1, YAP1, YTHDF2, ZBTB41, ZC3H13, ZC3H18, ZKSCAN1, ZMYM2, ZNF592, ZNF608, ZNF622, ZNF652, ZNF84, ZNHIT3, ZSCAN29

Column: mmc4.xlsx-Sheet2-Unnamed_1
Genes (351): AAGAB, ABCA2, ABL2, ADAR, AFF3, AGTRAP, AHCTF1, AHNAK, AKAP1, AKAP12, AKAP8, ANKFY1, ANKHD1, ANKRD11, ANLN, ARFGEF1, ARHGAP19, ARHGAP32, ARHGEF17, ARHGEF5, ARID4A, ASPM, ATP11C, BAD, BCAM, BCAR1, BCAR3, BCL9, BIRC6, BLTP1, BLTP3A, BLZF1, BRCA1, BUB1, BUB1B, C9orf78, CAMKK2, CAMSAP3, CARD14, CBX5, CCDC7, CCDC86, CDAN1, CDC20, CDC23, CDC42EP4, CDC6, CDCA2, CDCA7L, CDK1, CDK13, CDK16, CDK17, CDK18, CELSR1, CENPF, CEP128, CEP57, CEP76, CGN, CHD4, CHD7, CHM, CKAP2, CLEC16A, CLU, CNOT12, COG5, COIL, CPEB3, CREB3L4, CRKL, CT45A3, CTNND1, CUEDC2, CUL4A, CXXC1, DAB2IP, DCAF11, DDX10, DDX20, DDX41, DDX46, DENND4C, DHX29, DLGAP5, DMAP1, DNALI1, DOCK5, DOP1B, DSP, DTNA, DTX3L, EEF1D, EHMT2, EIF2S2, EML3, ENAH, EPB41L1, EPB41L4A, ERCC6L, EXO1, EXPH5, FAM199X, FANCM, FASN, FBXO6, FLNA, FLNB, FNDC3B, FUBP1, FXR1, GAB2, GAPVD1, GAS2L1, GATA3, GATAD2A, GIGYF1, GLCCI1, GOLGA4, GOLM1, GSE1, H2AX, HELZ2, HIRIP3, HIVEP1, HMMR, HNRNPK, HNRNPUL1, HSPB1, HTATSF1, IFI6, IFIH1, IFIT2, IFIT3, INCENP, IQSEC1, IRF2BP2, ITPR2, IWS1, JUNB, KAT6A, KATNIP, KCTD3, KIAA0586, KIDINS220, KIF16B, KIF18A, KIF20B, KIF4A, KLF3, KMT2B, KPNA6, LARP4, LATS1, LEMD3, LIN28A, LSM14A, MAML1, MAP1A, MAP2, MAP2K4, MAP3K1, MAP3K7, MAPK14, MARCKSL1, MAST2, MBTPS1, MCM10, MCMBP, MDN1, MED26, METTL1, MFAP1, MIS18BP1, MKI67, MOCS2, MTBP, MTDH, MX1, MYCBP2, MYO9B, NFATC2IP, NHERF1, NHSL1, NIPBL, NOTCH2, NRBP2, NSD3, NUMB, OGFR, OIP5, PAK2, PALLD, PALM3, PARG, PARP10, PCF11, PCM1, PCNT, PDCD4, PDXDC1, PDZD2, PEAK1, PEX19, PFKFB2, PGR, PHACTR4, PHF11, PHKA2, PHLDB1, PI4K2B, PIF1, PIK3C3, PITX1, PJA2, PKMYT1, PLEC, PLEKHA5, PLEKHA6, PLEKHG3, PLEKHG5, PLPP6, PML, POC5, POLA2, POLR3G, POMP, PPFIBP1, PPP1R10, PPP1R15B, PPP1R3D, PRRC2A, PRRC2B, PSMA5, PSMG1, PTK6, PTMA, PTPDC1, PTPN2, PWP1, RAB11FIP1, RABGAP1, RAD54L2, RANGAP1, RAPGEF1, RB1, RBL2, RBM10, RBM15B, RBM17, RBM26, RBM34, RHBDF1, RIGI, RIN1, RNF14, RNF169, RNF20, RNF25, RPL24, S100A13, SACK1D, SALL2, SAMHD1, SAP30BP, SAPCD2, SART1, SCAF11, SCYL2, SET, SGO1, SGTA, SHANK2, SIK2, SIPA1, SIPA1L3, SKA3, SKP2, SLAIN2, SLC26A6, SLC43A2, SMG1, SP100, SP110, SRCIN1, SRP72, SRPK2, STAT1, STAU2, SUV39H1, SYNRG, TACC3, TAF15, TAF7, TBC1D2B, TBC1D9B, TFAP2C, TFAP4, TICRR, TJAP1, TJP3, TLE1, TLE3, TMEM184B, TMEM45B, TNIK, TNRC6A, TNRC6C, TOP2A, TOP2B, TP53BP1, TPX2, TRAPPC11, TRIM21, TRIM44, TRIM56, TRIO, TROAP, TRPS1, TSC1, TTC33, TXLNA, UBE2O, USP13, VAPB, VAT1, WDR74, WEE1, WWC3, YAP1, YTHDF2, ZBTB41, ZC3H13, ZC3H18, ZC3HAV1, ZCCHC17, ZFP36L2, ZFPM2, ZKSCAN1, ZMYM2, ZNF217, ZNF592, ZNF608, ZNF622, ZNF652, ZNF84, ZNHIT3, ZNRF2, ZSCAN29, ZSWIM8

Column: mmc5.xlsx-Sheet1-Unnamed_2; mmc5.xlsx-Sheet1-Unnamed_5
Genes (118): ADCY9, AHNAK, AKAP8, ANKRD28, ARFGEF3, ARHGAP12, ARHGEF17, ATRX, AVEN, CAMKK2, CAMSAP3, CASC3, CDK18, CDR2L, CERT1, CFL1, CFL2, CHD2, CLIP1, CPEB3, CREB3L4, CSNK1E, DDX20, DNMT1, DSP, DTX3L, DYNC1LI1, EEF1D, EIF4B, EIF4ENIF1, EIF4G2, ENSA, EPHA8, ERBB4, FAM110B, FAS, FASN, FGD4, FRYL, GOLGA4, GOLM1, GPATCH2L, GPR61, HELZ2, HMGA1, IFI6, IFIH1, IFIT2, IFIT3, IGF2R, IQSEC1, IRF2BP2, KATNIP, KCTD3, KIDINS220, KIF20A, KIF4A, KLC2, LMNB2, LSM14A, MAP3K1, MBTPS1, MCM2, METTL1, MKNK2, MORC3, MPP7, MPRIP, MX1, MYO9B, NUP153, PCBP2, PDZD2, PGD, PIK3C2A, PJA2, PLEKHA5, PLEKHG3, PLPP6, PML, POLR3G, PPP1R3D, PRP4K, PRPF3, PRRC2B, RAB11FIP1, RAD54L2, RBM10, RBM26, RFC1, RTF1, SAPCD2, SBNO1, SEPTIN9, SHANK2, SIK2, SIK3, SIRT1, SLC43A2, SLC7A6OS, SON, TAB2, TACC2, TBC1D30, TBX2, TCOF1, TIAM1, TMEM184B, TNRC6A, TNRC6C, TRA2A, TRIM21, TRIO, TSC1, VGLL4, ZNF217, ZNF800, ZSWIM8

Column: mmc5.xlsx-Sheet1-Unnamed_20
Genes (143): ACBD5, ADAD2, AHCTF1, AJUBA, ANK3, ANKHD1, ANKRD26, ANXA2, APC, BAZ2A, BCLAF1, BRWD1, BTAF1, BUB1, C1orf52, CAMSAP3, CASC3, CDC20, CDC23, CDC6, CDCA7L, CENPF, CXXC1, DBF4, DDX24, DEK, DLGAP4, DTNA, ECT2, EIF4B, EPB41L4A, FAM120A, FXR1, FYTTD1, GALNT4, GAPVD1, GARIN5B, H2AX, HDGFL2, HECTD1, HELB, HNRNPC, HOOK1, ILRUN, INO80B, ITPR2, IWS1, KAT7, KIAA0586, KMT2C, KMT2D, L1CAM, LARP4, LEMD3, LIG3, LUZP1, MAP2, MAST4, MDC1, MIER1, MON2, MTA3, MTDH, MTMR4, NEK9, NFAT5, NHSL3, NOL8, NOP14, NPM1, NUCLEOLIN, NUMB, NUP98, OTUD4, PALM3, PCF11, PCM1, PHF14, PHF2, PHF3, PKMYT1, PNN, POC5, POLR1F, PPIG, PRRC2A, PSIP1, PSMG1, PTPN1, PWP1, RABGAP1, RABL6, RAD21, RALBP1, RAPGEF2, RB1, RBBP6, RBM7, RIN1, RNF20, RRAS2, RRN3, RRP15, SCRIB, SGO1, SIPA1L1, SKA3, SLC4A7, SLX4, SNX16, SON, SRRM1, SRRM2, SRSF11, SUCO, SUSD5, SUV39H1, SYNJ1, TBC1D2B, TCOF1, TERF1, TMEM237, TMPO, TOP2A, TOP2B, TP53BP1, TRIM44, TUT1, U2AF2, UBN2, UNC93B1, VEPH1, WEE1, XAB2, YAP1, ZC3H18, ZC3HC1, ZCRB1, ZDHHC5, ZMYM2, ZNF592, ZNF608, ZNF618

Column: mmc5.xlsx-Sheet1-Unnamed_23
Genes (147): ACBD5, ADAD2, AHCTF1, AJUBA, ANK3, ANKHD1, ANKRD26, ANXA2, APC, BAZ2A, BCLAF1, BRWD1, BTAF1, BUB1, C1orf52, CAMSAP3, CASC3, CDC20, CDC23, CDC6, CDCA7L, CDK1, CENPF, CXXC1, DBF4, DDX24, DEK, DLGAP4, DTNA, ECT2, EIF3C, EIF4B, EPB41L4A, FAM120A, FXR1, FYTTD1, GALNT4, GAPVD1, GARIN5B, H2AX, HDGFL2, HECTD1, HELB, HNRNPC, HOOK1, ILRUN, INO80B, ITPR2, IWS1, KAT7, KIAA0586, KMT2C, KMT2D, L1CAM, LARP4, LEMD3, LIG3, LUZP1, MAP2, MAST4, MDC1, MIER1, MON2, MTA3, MTDH, MTMR4, NEK9, NFAT5, NHSL3, NOL8, NOP14, NPM1, NUCLEOLIN, NUMB, NUP98, OTUD4, PABPC1, PALM3, PCF11, PCM1, PHF14, PHF2, PHF3, PKMYT1, PNN, POC5, POLR1F, PPIG, PRRC2A, PSIP1, PSMG1, PTPN1, PWP1, RABGAP1, RABL6, RAD21, RALBP1, RAPGEF2, RB1, RBBP6, RBM7, RIN1, RNF20, RRAS2, RRN3, RRP15, SCRIB, SGO1, SIPA1L1, SKA3, SLC4A7, SLX4, SNX16, SON, SRRM1, SRRM2, SRSF11, SUCO, SUSD5, SUV39H1, SYNJ1, TBC1D2B, TCOF1, TERF1, TMEM237, TMPO, TOP2A, TOP2B, TP53BP1, TRIM44, TUT1, U2AF2, UBN2, UNC93B1, VEPH1, WASHC2A, WEE1, XAB2, YAP1, ZC3H18, ZC3HC1, ZCRB1, ZDHHC5, ZMYM2, ZNF592, ZNF608, ZNF618

Column: mmc5.xlsx-Sheet2-Table_S-4
Genes (256): ACBD5, ADAD2, ADCY9, AHCTF1, AHNAK, AJUBA, AKAP8, ANK3, ANKHD1, ANKRD26, ANKRD28, ANXA2, APC, ARFGEF3, ARHGAP12, ARHGEF17, ATRX, AVEN, BAZ2A, BCLAF1, BRWD1, BTAF1, BUB1, C1orf52, CAMKK2, CAMSAP3, CASC3, CDC20, CDC23, CDC6, CDCA7L, CDK18, CDR2L, CENPF, CERT1, CFL1, CFL2, CHD2, CLIP1, CPEB3, CREB3L4, CSNK1E, CXXC1, DBF4, DDX20, DDX24, DEK, DLGAP4, DNMT1, DSP, DTNA, DTX3L, DYNC1LI1, ECT2, EEF1D, EIF4B, EIF4ENIF1, EIF4G2, ENSA, EPB41L4A, EPHA8, ERBB4, FAM110B, FAM120A, FAS, FASN, FGD4, FRYL, FXR1, FYTTD1, GALNT4, GAPVD1, GARIN5B, GOLGA4, GOLM1, GPATCH2L, GPR61, H2AX, HDGFL2, HECTD1, HELB, HELZ2, HMGA1, HNRNPC, HOOK1, IFI6, IFIH1, IFIT2, IFIT3, IGF2R, ILRUN, INO80B, IQSEC1, IRF2BP2, ITPR2, IWS1, KAT7, KATNIP, KCTD3, KIAA0586, KIDINS220, KIF20A, KIF4A, KLC2, KMT2C, KMT2D, L1CAM, LARP4, LEMD3, LIG3, LMNB2, LSM14A, LUZP1, MAP2, MAP3K1, MAST4, MBTPS1, MCM2, MDC1, METTL1, MIER1, MKNK2, MON2, MORC3, MPP7, MPRIP, MTA3, MTDH, MTMR4, MX1, MYO9B, NEK9, NFAT5, NHSL3, NOL8, NOP14, NPM1, NUCLEOLIN, NUMB, NUP153, NUP98, OTUD4, PALM3, PCBP2, PCF11, PCM1, PDZD2, PGD, PHF14, PHF2, PHF3, PIK3C2A, PJA2, PKMYT1, PLEKHA5, PLEKHG3, PLPP6, PML, PNN, POC5, POLR1F, POLR3G, PPIG, PPP1R3D, PRP4K, PRPF3, PRRC2A, PRRC2B, PSIP1, PSMG1, PTPN1, PWP1, RAB11FIP1, RABGAP1, RABL6, RAD21, RAD54L2, RALBP1, RAPGEF2, RB1, RBBP6, RBM10, RBM26, RBM7, RFC1, RIN1, RNF20, RRAS2, RRN3, RRP15, RTF1, SAPCD2, SBNO1, SCRIB, SEPTIN9, SGO1, SHANK2, SIK2, SIK3, SIPA1L1, SIRT1, SKA3, SLC43A2, SLC4A7, SLC7A6OS, SLX4, SNX16, SON, SRRM1, SRRM2, SRSF11, SUCO, SUSD5, SUV39H1, SYNJ1, TAB2, TACC2, TBC1D2B, TBC1D30, TBX2, TCOF1, TERF1, TIAM1, TMEM184B, TMEM237, TMPO, TNRC6A, TNRC6C, TOP2A, TOP2B, TP53BP1, TRA2A, TRIM21, TRIM44, TRIO, TSC1, TUT1, U2AF2, UBN2, UNC93B1, VEPH1, VGLL4, WEE1, XAB2, YAP1, ZC3H18, ZC3HC1, ZCRB1, ZDHHC5, ZMYM2, ZNF217, ZNF592, ZNF608, ZNF618, ZNF800, ZSWIM8
